Source: Rummagene, which extracts columns of genes from supplementary tables. Genes are given as human symbols even where the study used another organism, and not in the table's order.

Genes (52): ABCB9 ABL1 ABL2 ACE2 ACVR1 ACVR1B AGO2 AKT1 AKT2 AKT3 ALK ALOX12B AMER1 ANKRD11 APC AR ARAF ARFRP1 ARID1A ARID1B ARID2 ARID5B ASXL1 ASXL2 ATM ATR ATRX AURKA AURKB AXIN1 AXIN2 AXL B2M BABAM1 BAP1 BARD1 BBC3 BCL10 BCL2 BCL2L1 BCL2L11 BCL2L2 BCL6 BCOR BCORL1 BCR BIRC3 BLM BMPR1A BRAF BRCA1 BRCA2
Column: mmc1.docx-1-ABCB1

Genes (52): BRIP1 BTG1 BTG2 BTK C8orf34 CALR CANX CARD11 CARM1 CASP8 CBFB CBL CBR3 CCND1 CCND2 CCND3 CCNE1 CD200 CD22 CD274 CD276 CD40 CD40LG CD48 CD70 CD74 CD79A CD79B CD80 CD86 CDA CDC42 CDC73 CDH1 CDK12 CDK4 CDK6 CDK8 CDKN1A CDKN1B CDKN2A CDKN2B CDKN2C CEBPA CENPA CHD2 CHD4 CHEK1 CHEK2 CIC EMSY VSIR
Column: mmc1.docx-1-BRD4

Genes (52): CREBBP CRKL CRLF2 CSDE1 CSF1R CSF3R CTCF CTLA4 CTNNA1 CTNNB1 CTSB CTSL CTSS CUL3 CUL4A CXCR4 CYLD CYP17A1 CYP19A1 CYP2C19 CYP2C8 CYP2C9 CYP2D6 CYP3A4 CYSLTR2 DAXX DCUN1D1 DDR1 DDR2 DHFR DICER1 DIS3 DMD DNAJB1 DNMT1 DNMT3A DNMT3B DOT1L DPYD DROSHA DUSP4 DYNC2H1 E2F3 EED EGFL7 EGFR EIF1AX EIF4A2 EIF4E ELF3 EP300 EPAS1
Column: mmc1.docx-1-COL5A1

Genes (52): ABRAXAS1 CCNQ EPHA3 EPHA5 EPHA7 EPHB1 EPHB4 EPHX1 ERAP1 ERAP2 ERBB2 ERBB3 ERBB4 ERCC1 ERCC2 ERCC3 ERCC4 ERCC5 ERF ERG ERRFI1 ESR1 ETV1 ETV4 ETV5 ETV6 EWSR1 EXO1 EZH1 EZH2 EZR FANCA FANCC FANCD2 FANCE FANCF FANCG FANCL FAS FAT1 FBXW7 FGF10 FGF12 FGF14 FGF19 FGF23 FGF3 FGF4 FGF6 FGFR1 FGFR2 TENT5C
Column: mmc1.docx-1-EPCAM

Genes (52): ADGRA2 FGFR4 FH FLCN FLT1 FLT3 FLT4 FOXA1 FOXL2 FOXO1 FOXP1 FRS2 FUBP1 FYN GABRA6 GATA1 GATA2 GATA3 GATA4 GATA6 GID4 GLI1 GNA11 GNA13 GNAQ GNAS GPS2 GREM1 GRIN2A GRM3 GSK3B GSTP1 H1-2 H2BC5 H3-3A H3-3B H3-5 H3C1 H3C10 H3C11 H3C12 H3C13 H3C14 H3C2 H3C3 H3C4 H3C6 H3C7 H3C8 HDAC1 HERC1 HGF
Column: mmc1.docx-1-FGFR3

Genes (52): HLA-A HLA-B HLA-C HLA-DRB1 HMGB1 HMGN1 HNF1A HOXB13 HRAS HSD3B1 HSP90AA1 ICOSLG ID3 IDE IDH1 IDH2 IFI30 IFNGR1 IGF1 IGF1R IGF2 IKBKE IKZF1 IL10 IL7R INHA INHBA INPP4A INPP4B INPPL1 INSR IRF2 IRF4 IRS1 IRS2 ITGAV ITGB3 JAK1 JAK2 JAK3 JUN KAT6A KDM5A KDM5C KDM6A KDR KEAP1 KEL KIT KLF4 KLHL6 KMT2A
Column: mmc1.docx-1-HIST3H3

Genes (50): KMT2C KMT2D KNSTRN KRAS LATS1 LATS2 LGALS9 LGMN LIG1 LIG3 LMO1 LNPEP LRP1B LTK LYN LZTR1 MAF MAGI2 MALT1 MAP2K1 MAP2K2 MAP2K4 MAP3K1 MAP3K13 MAP3K14 MAPK1 MAPK3 MAPKAP1 MAX MCL1 MDC1 MDM2 MDM4 MED12 MEF2B MEN1 MERTK MET MGA MICA MICB MITF MKNK1 MLH1 MLH3 MPL MRE11 MSH2 MSH3 MSH6
Column: mmc1.docx-1-KMT2B

Genes (52): MST1 MST1R MTAP MTHFR MTOR MTRR MUTYH MYB MYC MYCL MYCN MYD88 MYOD1 NBN NCOA3 NCOR1 NEGR1 NF1 NF2 NFE2L2 NFKBIA NKX2-1 NKX3-1 NOTCH1 NOTCH2 NOTCH3 NOTCH4 NPEPPS NPM1 NQO1 NRAS NRDC NSD1 NT5C2 NTHL1 NTRK1 NTRK2 NTRK3 NUF2 NUP93 NUTM1 P2RY8 PAK1 PAK3 PAK5 PALB2 PARP1 PARP2 PARP3 PAX5 PBRM1 PRKN
Column: mmc1.docx-1-MSI2

Genes (52): PDCD1 PDCD1LG2 PDGFRA PDGFRB PDIA3 PDK1 PDPK1 PGR PHF6 PHOX2B PIK3C2B PIK3C2G PIK3C3 PIK3CA PIK3CB PIK3CD PIK3CG PIK3R1 PIK3R2 PIK3R3 PIM1 PLCG2 PLK2 PMAIP1 PMS1 PMS2 PNRC1 POLB POLD1 POLE PPARG PPM1D PPP2R1A PPP2R2A PPP4R2 PPP6C PRDM1 PRDM14 PREX2 PRKAR1A PRKCI PRKD1 PRKDC PRSS8 PTCH1 PTEN PTGS2 PTP4A1 PTPN11 PTPRD PTPRO PTPRS
Column: mmc1.docx-1-PCNA

Genes (52): COP1 QKI RAB35 RAC1 RAC2 RAD21 RAD50 RAD51 RAD51B RAD51C RAD51D RAD52 RAD54L RAF1 RANBP2 RARA RASA1 RB1 RBM10 RECQL RECQL4 REL RET RHEB RHOA RICTOR RIT1 RNF43 ROS1 RPS6KA4 RPS6KB2 RPTOR RRAGC RRAS RRAS2 RRM1 RSPO2 RTEL1 RUNX1 RUNX1T1 RXRA RYBP SDC4 SDHA SDHAF2 SDHB SDHC SDHD SESN1 SESN2 SESN3 SETD2
Column: mmc1.docx-1-PTPRT

Genes (52): ELOC SF3B1 SGK1 SH2B3 SH2D1A SHOC2 SHQ1 SLC34A2 SLCO1B1 SLIT2 SLX4 SMAD2 SMAD3 SMAD4 SMARCA4 SMARCB1 SMARCD1 SMO SMYD3 SNCAIP SOCS1 SOD2 SOS1 SOX10 SOX17 SOX2 SOX9 SPEN SPOP SPRED1 SPTA1 SRC SRSF2 STAG2 STAT3 STAT4 STAT5A STAT5B STK11 STK40 SUFU SUZ12 SYK TAF1 TAP1 TAP2 TAPBP TAPBPL TBX3 TCF3 TCF7L2 WHR1
Column: mmc1.docx-1-SETD8

Genes (52): CCN6 NSD2 NSD3 TERT TET1 TET2 TGFBR1 TGFBR2 TIPARP TMEM127 TMPRSS2 TNF TNFAIP3 TNFRSF14 TNFRSF9 TNFSF14 TNFSF18 TNFSF4 TNFSF9 TOP1 TOP2A TP53 TP53BP1 TP63 TP73 TPMT TPP2 TRAF2 TRAF7 TSC1 TSC2 TSHR TYMS TYRO3 U2AF1 UGT1A1 UGT1A9 UPF1 VEGFA VHL VTCN1 WT1 WWTR1 XIAP XPC XPO1 XRCC1 XRCC2 XRCC5 YAP1 YES1 ZBTB2
Column: mmc1.docx-1-TEK

Paper: PMC10944256
